Paper: PMC3882108
Source: Rummagene, which extracts columns of genes from supplementary tables. Genes are given as human symbols even where the study used another organism, and not in the table's order.

Column: 1471-2407-13-613.nxml--Origin_protein
Caption: androgen ablative therapy. Patients showed positive IgG responses to at least two of the 3**1**  Peptide candidates for personalized peptide vaccinationCyclophilin Bp56 lckppMAPkkkWHSC2HNRPLUBE2VSART3SART2PAPPSAEGF-RMRP3PSMAEZH2PTHrP
Genes (8): ABCC3, DSE, EZH2, FOLH1, HNRNPL, NELFA, SART3, UBE2V1
